Source: Rummagene, which extracts columns of genes from supplementary tables. Genes are given as human symbols even where the study used another organism, and not in the table's order.

Genes (15): ABCB6, AK1, ANK1, ENO1, G6PD, GCLM, GPX1, HK1, KLF1, PFKM, PKLR, SBDS, SLC2A1, SPTA1, TPI1
Column: Table1.DOC-0-Gene
Caption: Click here for additional data file

Genes (13): ABCG5, ALAS2, EPB41, GATA1, GLRX5, GSR, KCNN4, NT5C3A, PGK1, PIEZO1, SEC23B, SLC4A1, SPTB
Column: Table1.DOC-0-Gene_1
Caption: Click here for additional data file

Genes (14): ABCG8, ALDOA, CDAN1, EPB42, GCLC, GPI, GSS, KIF23, PFKL, PGM1, RHAG, SLC11A2, SLC25A38, STOM
Column: Table1.DOC-0-Gene_2
Caption: Click here for additional data file

Genes (5): ANK1, EPB42, SLC4A1, SPTA1, SPTB
Column: fphys-13-949044.nxml--Final_diagnosis
Caption: concordance of the primary molecular lesion and the biochemical defect all patients underwent targeted-NGS. **Table 2**  Results of NGS analysisSPTBANK1SLC4A1N.D.EPB42SPTA1

Paper: PMC9413078
